Gene lists read by software from the paper's tables and supplementary files (Rummagene). Names were converted to human gene symbols, whatever the organism studied; row order is not kept.

Genes (40): NRF1 TTR GABRA1 CREB3L3 PRKAA2 PRKAA1 CCKAR UCP3 NFE2L2 CPT1A TNF SLC6A4 MTNR1A LEP UCP2 CYCS CIDEC PENK BMP8B ACOX1 SREBF1 FASN FNDC5 SLC6A2 PDK4 PTEN SLC6A3 MTNR1B MAPK1 PPARA PPARGC1A SLC2A1 CCL2 SCD CCKBR HNF4A IL6 SERPINE1 FGF21 UCP1
Column: 41366_2020_686_MOESM1_ESM.docx-0-Gene
Caption: for 68 select genes were designed using Primer3; sequences are provided in Supplementary Table **1**  Supplementary Material

Paper: PMC7752758
